Paper: PMC13254291
Gene lists read by software from the paper's tables and supplementary files (Rummagene). Names were converted to human gene symbols, whatever the organism studied; row order is not kept.

Column: 42003_2026_10003_MOESM3_ESM.xlsx-Supplementary_Data_17-Unnamed_5
Genes (55): TNIP1, BHLHE40, LITAF, TRIB1, PLAU, MYC, JUNB, IL7R, CSF1, LIF, KDM6B, BIRC3, PDLIM5, TNFAIP3, KLF2, SOCS3, CEBPB, EIF1, SPSB1, STAT5A, GFPT2, RIPK2, PLAUR, BTG1, SERPINB2, FOSL1, MXD1, PPP1R15A, SDC4, IL6, CXCL2, IL15RA, TNFSF9, ZC3H12A, DENND5A, NFIL3, IL18, G0S2, IRF1, TNIP2, NAMPT, BCL2A1, PTGER4, TNFAIP2, NFKB2, SOD2, PANX1, RIGI, RNF19B, SLC2A3, CSF2, MSC, LAMB3, DUSP5, PTX3

Column: 42003_2026_10003_MOESM3_ESM.xlsx-Supplementary_Data_17-Unnamed_6
Genes (15): CD83, SLC2A6, CCN1, SGK1, EDN1, NR4A1, CCL2, IFIT2, SNN, KLF10, RELB, DRAM1, FOS, IER5, EGR1

Column: 42003_2026_10003_MOESM3_ESM.xlsx-Supplementary_Data_17-Unnamed_7
Genes (13): OLR1, HBEGF, GEM, ETS2, SMAD3, IL12B, TNFAIP8, B4GALT5, TRAF1, SPHK1, PDE4B, TNC, GPR183
